Paper: PMC8919705
Source: Rummagene, which extracts columns of genes from supplementary tables. Genes are given as human symbols even where the study used another organism, and not in the table's order.

Column: NIHMS1783316-supplement-11.xlsx-Table_S8A-HGNC_Symbol; NIHMS1783316-supplement-11.xlsx-Table_S8B-HGNC_Symbol
Caption: selective” cancer-dependent PDGs by either RNAi or CRISPR screen, including 495 strongly selective PDGs (**Table S8**)
Genes (780): HNF4G CDC7 CDK11A SPPL3 KIT ERMP1 LMTK3 HDAC1 CCND1 DHRS7B BCR AKT2 MTMR6 SETD1A JADE1 STAT5A ATP5F1A PSMG3 SCYL1 MALT1 KAT6B PNMT UQCRC2 CDK6 CNGB1 PDIA2 PSMA2 PIM1 PI4K2B TUBA1C PIM2 S1PR3 ASH2L ERBB2 OSGEP DCLK2 TPH1 COPS5 NRG3 NPM1 SLC35E3 STAMBP SLC25A31 TNFRSF19 CAPN6 TUBA3D NFKB1 DBF4 TYRP1 KMT2C ALDOA ATP6V1B2 MTR SQLE HSP90B1 MAP2K2 CD79B COXFA4 MAP3K9 EPHA7 ISG15 PPIAL4C MVD ASH1L BIRC3 CSF2RB SETDB1 IL1R1 LYZ PPIL1 PRPS1 PMPCB CCDC3 ABCD1 IL17B SLCO2A1 NFKB2 ATP2A2 MITF DUSP4 PLA2G10 TULP1 OLFML3 IGIP HSD17B10 LCK HDAC7 SSH2 CDK2 ATP10A OR10G8 TRIAP1 AK2 SLC39A10 CLSTN1 MCL1 SUPT16H CDH1 NUP153 MST1 OR2T5 INSL6 USP9X KCNK13 FARS2 PSMA6 SPCS3 PDE4D GLUL GTF3C4 INSR NPEPPS CA5A CBLN4 JADE3 NR5A2 NR1H4 SERPINA11 NFKBIA AXIN2 PRP4K HMGB1 IL2RG ATP7A TAAR1 LIFR PDK1 DUSP10 PTGER4 H3-3A PLD1 AURKB ITGAV PPIA KCNB2 CFTR TDP2 EWSR1 EGFR PRMT1 TUBG1 FEN1 KCNK5 YARS1 HRAS CACNG8 TP53RK SLC25A10 DDX3X HSPD1 PSMB1 KDM5A CNTNAP5 TUBB PRKACA STAT3 DUSP9 USP5 CHEK1 MAP3K7 OR1E2 PDGFA BRPF1 PKLR LGR4 HSPA5 GFER SERPINB4 POLR2C MDM4 EIF2AK3 HYOU1 LONP1 DUT SREBF2 PSMA1 PSMC1 THBS2 RRM2 ABCC11 SYK BRD4 GDF3 SNAP29 CSNK2B CDC25B GPR35 RXFP1 CDH2 DERL1 SIK3 ERN1 PPIL2 PDE12 TBCK RXRA PIK3CD JAK1 PRKCI SGF29 CYP4F11 JUN SIGLEC6 XBP1 SLC6A19 RPN2 CACNB3 RTN4IP1 MR1 KISS1R CCNE1 KCNJ15 SOD1 PTGDR NRBP1 NISCH EGLN1 TSSK3 GNAS SLC7A1 PRMT5 HDAC3 OR4K1 TRRAP RELN SLC7A5 AMPD2 SMARCC1 TMED10 GP1BB P2RY12 STAT6 OR7A10 SENP6 CDK16 SLC35A1 SLC25A28 RNF31 PGD HNF4A GDF9 BRAF CACNA2D3 CHUK ATP6V1G1 PSMB4 EIF2AK4 SMN2 RRM1 RARS1 PTK2 PELO TYMS SLC16A5 ATR TARS1 PRIM1 CYP2A13 PIK3C3 GALP SMG1 PSMC2 LAMB4 ITGB5 RAD51 TRIO ATP6AP2 CAPN7 BUB1 CLEC4M CCND2 ANO1 EEF2KMT ALOX5AP POLR1C CDK1 DUSP5 PKD1L3 KDM5B CSNK1A1 PTPRN2 AKT1 RYR3 PIK3C2G SLC5A3 AR ABCA5 GPX1 TOP1 FLVCR1 CRABP2 STK33 ATP6V1D SLC9B1 TYMP PPARG EPRS1 KAT5 KDM4C DHRSX TSG101 XIAP HCRTR1 INPP5D ABCB6 CD8B LAMB2 CNMD AIFM1 HAMP REV3L FBL IL13RA1 PHF12 CDK9 YBX1 GABRA1 ULK3 OR8D4 FZD5 PTH2R CSF2RA KAT6A PSMB6 SRM MGAM CA5B NPFFR1 SYNJ1 IGFBP3 RPS6KA1 RELB GABBR2 TXNDC5 DNMT1 GGPS1 STYK1 ERBB3 PSMB2 GCLC NPR3 TUBB4B EGLN2 NAE1 FOLR3 HASPIN DKK4 PPP1CA WDR1 NAMPT GUCY2F SLC38A1 LMNA PSMA5 ATP6V0D1 WEE1 BIRC2 ALK CTNNB1 SLC10A7 PIP4K2A FGF22 MAP3K8 POLD1 DDOST RELA PPIL4 ATP6V0A2 DHFR ING3 BRCA1 CPD ORC1 BRDT PTPN2 MARK1 RBM10 FGF19 ADAM18 CXCL2 SLC25A37 CDK11B PMPCA NPR1 ATP6V1A GSR SETD2 PPME1 BMP2K PKM TPTE PSMB7 OR2T29 PRLR PPWD1 ELP3 RNGTT MAP2K1 DNAJA1 PDGFRB SLC25A26 PSMD14 MDM2 UGGT1 RABGGTB MKNK1 UBE2N AURKAIP1 SCD MAP3K2 GLRX3 CDK4 KRT8 LARS1 RASGRP3 SP110 XDH CCNE2 OR4N2 ATP5F1B MIPEP PLK4 MASTL METAP1 GAPDH IL1R2 DEFA6 TOP2A STAT5B AFG3L2 CPAMD8 GPR61 ABCB4 RABGGTA COL1A2 LGR5 CHD4 CAMK2G CRIPTO UBA6 GRIN2B FGFR1 OPRK1 PRKAR1A ARID4A POLA1 C6orf15 OR4K17 MTA2 SLC16A3 PRPF4 TNFRSF10A IMPDH2 NPB LARS2 PIK3R4 SULT1C2 SMARCA2 TRIM69 CD55 LPAR5 SLC16A1 TXNL1 USP7 MAPK1 KLK14 EEF2 HM13 NDOR1 SETDB2 LDHA PRPS2 GSTP1 ITGB3 PDPK1 NTNG1 RLN2 EPAS1 LTBP3 MLLT6 FSTL1 WNT3A PSMB3 RIOK1 NAGLU CCNA2 PRKCQ PDCD1LG2 AZIN2 BIRC5 TAAR9 PTPN3 HAPLN2 TKT MPI SLC39A6 HSPG2 SLC14A1 PTP4A1 IRAK2 NEK11 KCNA10 SLC20A1 RPN1 MBL2 ZRANB2 ATP6V0B ABL1 GPR3 RIOK2 CD46 IARS2 APOO PI4KA FDPS OXSR1 KDSR SF3B3 MFAP1 KDM8 NOTCH1 ATP6V1H WNT6 GPR37 USP19 PTBP1 FGF4 ATP5MF PLCZ1 REL SLC52A3 POLE CRISPLD2 CSH2 KLHL22 SLC1A5 FGFR3 CNTNAP4 PSMD7 SLC39A7 PSMB5 HDAC2 MET TUBE1 HSD17B12 LPA TNNT2 VGF KLHL8 ATP1A1 VCP TSSK6 NMT1 KAT2B TYK2 MYT1 RAF1 MOCS3 CXXC1 GAK HMGCS1 KIF11 CD19 KHK IL12A MCAM GPER1 CHD7 H3C15 BUB1B TNFSF11 PRDM10 BRD8 BPTF CD81 HTR2C WARS1 SOD2 HTRA2 AQP7 PSMC5 PLGLB2 COX7B SDC1 PPIH IARS1 TMEM123 AGR2 PIK3CA JMJD6 FGFBP3 P2RX2 RLN1 TP63 TXN DUSP1 PTPRR MC2R LIF MBTPS1 KLF5 PRKACB TNFSF10 MBOAT2 GPX4 GGTLC2 GPR20 PIK3CB HRH1 CPM TMX2 CCND3 WDR5 QRFP PKMYT1 IKBKB ERG CADM3 CCR6 ADGRV1 IGF1R EGLN3 SEMA3F GRM3 PLA2G1B BRD9 SMNDC1 TUBB8B PRKAA1 YARS2 PSMA3 PTPRA TOR2A JAK3 FGFR4 CERK ABCA6 AURKA CCNB1 SLC6A3 ITGB1 METAP2 KARS1 BCL2L1 OR11H1 PPOX CDK7 NR3C1 MECOM ACVR2B FDFT1 TFRC ATP6V1C1 TRPM7 CTSZ PDGFRA USP8 CAMK4 TAAR2 ADGRL4 UBA2 FGFR2 PTPN23 KCNJ8 LDHB CHST11 ZMPSTE24 BCL2 OTOP1 DHRS3 SPHK1 BAP1 EIF4A1 CCNH SAE1 MASP1 DPP10 FLT3 USP14 BAMBI PPIE PPY SLC44A4 GRM1 PRDM1 BMP6 EPHA2 TAAR8 CD79A RPS27 OR7A17 ESR1 SLC25A3 HLA-C OR1D2 BDH1 HMGCR AHCY PNP TLN1 RBKS TGFBR1 CYP19A1 TAB2 OR51E1 LTB4R2 SLC10A2 LYN USP39 ATP1B3 ATP6V0E1 ABCB10 PLK1 IL6ST SEMG2 ABCG1 LRP8 PRKAG1 KAT8 COL6A2 VARS2 MTOR SCP2 IFNG SLC18B1 LXN GAL WNT16 EIF4E CDC42 SLC4A5 KDM3A PIK3C2B COPA PSMA7 CBLN1 PIK3R3 BTN3A1 NEGR1 CYP24A1 RARG MMEL1 MBTPS2 WNT2 FNTB MPL RANBP2 NMBR VWC2 PSMA4 FGF8 LRRC4 KDM2A ABCB7 CRTAM WNK1 KLHL6 TUBA1B ADGRF5 IMMP2L TTK H4C16 FNTA MANF SLC33A1 MTMR2 TNFRSF11A MMP28 CBX1 IL4R TUBD1 CLK2 SLAMF1 DHODH ATP6V0C LPAR1 ITGA3 JAK2 MOK NR1H3

Column: NIHMS1783316-supplement-11.xlsx-Table_S8A-Ensembl_Gene_ID; NIHMS1783316-supplement-11.xlsx-Table_S8B-Ensembl_Gene_ID
Caption: selective” cancer-dependent PDGs by either RNAi or CRISPR screen, including 495 strongly selective PDGs (**Table S8**)
Genes (780): ALK EEF2 PIK3CD ATP6V1H IGIP DHFR ITGB3 USP7 PSMB7 CDC42 MAP2K2 CDK16 OPRK1 GALP PDPK1 KISS1R MARK1 PTBP1 BCL2L1 TSSK6 ITGA3 IL13RA1 RELB PDGFRA LTB4R2 PDGFRB EPRS1 PPIE ALOX5AP SULT1C2 CLSTN1 SENP6 SLC44A4 DUSP10 TNFRSF11A PTPRN2 RLN2 SPPL3 PRKCI OR4N2 SP110 ADGRL4 TOP1 NMBR LAMB4 SLC52A3 OR7A10 HDAC2 SYK HSPD1 ATP5F1B SLAMF1 GPR3 RRM2 CHUK USP5 KCNK13 EEF2KMT KDM4C PPY INPP5D PRKAA1 MGAM MR1 SCP2 FGFR4 OR11H1 CDK7 TRRAP AR ABCB7 JAK1 UBA2 RANBP2 KMT2C REL ATP6V0C MFAP1 TNFRSF10A TDP2 BRPF1 PI4K2B KLK14 CHD7 PSMB1 SLC39A10 TARS1 TAAR1 PDK1 XDH PTP4A1 CPD LDHB MBTPS1 MTMR6 KLHL6 EPHA2 MKNK1 NR3C1 HSD17B10 PIK3C2G RNGTT TKT CDK4 CAPN7 FGFR2 CCNE1 CNGB1 PRPF4 PIK3R4 KAT8 FGF19 NPR3 FGFR3 PPP1CA RPS6KA1 CCN3 PKD1L3 PSMA2 CCNA2 NPFFR1 CPAMD8 NEGR1 BAMBI IARS2 WNT3A STAT6 DHRS3 YARS1 OR1E2 APOO CTSZ PSMA7 SLC4A5 NMT1 USP9X TYK2 CA5A SLC33A1 CD46 EGFR AIFM1 HAMP PRPS1 SETD2 PPARG CHD4 TUBA1B TNFRSF19 CLEC4M FLT3 SREBF2 TMED10 BCL2 PPIL4 CDK11B CNTNAP4 ANO1 CD79A SNAP29 AK2 COXFA4 MAPK1 SERPINB4 BPTF COL6A2 PPIL2 LPAR5 RPN2 PIP4K2A SLC35A1 IARS1 JUN GABRA1 AMPD2 EGLN2 ATP6V0E1 MET TRIO IGFBP3 GDF3 MOCS3 TLN1 MOK PRPS2 BTN3A1 IGF1R PSMC5 C6orf15 FGF8 VWC2 PSMC1 HSD17B12 CDC7 DHRS7B SCD HMGCS1 PPOX PKMYT1 ABCD1 KLHL22 FZD5 SMN2 PELO PLGLB2 CSH2 CPM TUBA3D LAMB2 TUBB8B PRMT1 ABCC11 TOP2A PLK4 PDGFA MTOR YBX1 HMGCR HRAS PSMB5 WNT6 MIPEP KCNJ15 PSMA6 DEFA6 ATP6AP2 RASGRP3 SLC5A3 RABGGTA PTGER4 PGD LYN PSMD7 IMMP2L CD81 PRMT5 CTNNB1 OR4K17 PIK3CB PHF12 PSMB2 PRP4K TMX2 PSMG3 KDM2A ITGB5 KDM5A PTGDR MAP2K1 QRFP FGF4 TBCK KARS1 GRM1 PTPN2 REV3L CLK2 OR2T5 BIRC3 CDC25B IL1R2 PIK3R3 PTK2 CCNE2 STAT5B TXNDC5 WNT16 HNF4A PIK3C3 ATP6V1D CXXC1 TAB2 PLD1 ABCG1 AKT1 GUCY2F CADM3 GRM3 WNK1 TAAR9 CSNK1A1 POLE DUT RXRA PLCZ1 POLA1 PNP TYMP AZIN2 NPM1 KIT BAP1 IRAK2 FSTL1 BRD8 ABL1 OR7A17 MARS1 GSR MAP3K9 POLR2C GFER GAL CDK2 FGFR1 OXSR1 CDK9 ERBB2 NAMPT SSH2 CACNA2D3 RARG OR4K1 ABCA5 GGPS1 KLHL8 ZRANB2 KDM3A NTNG1 BIRC2 SLC25A31 SLC25A28 STK33 CD8B EIF2AK4 MMEL1 ATP6V1G1 ASH2L WDR5 TUBD1 CACNB3 BRD9 FDPS LIF KDM5B KCNJ8 AGR2 STAMBP ALDOA RTN4IP1 LCK DERL1 DUSP9 PTPRA CHST11 SIGLEC6 TNNT2 JADE3 SYNJ1 RABGGTB MASTL TUBB MDM4 H4C16 FGF22 ATP10A RPN1 PRDM1 OR8D4 SEMG2 MAP3K8 AXIN2 COPS5 NFKB2 SLC25A10 TULP1 RIOK2 FEN1 CD55 YARS2 HDAC7 BCR AQP7 DUSP5 MDM2 VGF PPWD1 HMGB1 GGTLC2 DNAJA1 GRIN2B PSMC2 ACVR2B ERBB3 ERN1 TMEM123 SLC25A37 COL1A2 ABCB6 PIM1 ADAM18 PRKACA OSGEP CDK11A KAT5 SEMA3F DUSP1 IL4R HCRTR1 LRRC4 SMG1 METAP2 PDCD1LG2 CSF2RA NPB SLC7A5 PSMA5 JMJD6 CSF2RB FARS2 BRCA1 KCNA10 ATR GABBR2 ISG15 SLCO2A1 TGFBR1 CERK KLF5 PIK3C2B EIF4E WDR1 PNMT MANF HASPIN PTH2R MPL NFKB1 DPP10 ELP3 SDC1 OTOP1 P2RY12 TRPM7 ERMP1 KIF11 PMPCA TRIM69 TYMS LGR5 GPR35 SLC20A1 NPEPPS BDH1 ATP5F1A CCR6 AURKA RBKS BMP6 CCNB1 LTBP3 GPR37 PRKAG1 SETD1A SLC39A7 SERPINA11 FLVCR1 WARS1 SLC16A3 CAPN6 JAK2 IL2RG RRM1 DUSP4 HSPA5 IFNG HTR2C CA5B METAP1 GAK USP39 KHK CYP4F11 TPTE MYT1 PSMA3 DDX3X SETDB1 CRIPTO OLFML3 LIFR NR1H3 MBOAT2 SLC39A6 MST1 ATP5MF NISCH ATP6V1B2 CXCL2 SMARCC1 FGFBP3 PTPN23 PPIL1 CAMK2G PLK1 GCLC RELN PSMA4 TSSK3 CYP24A1 CBLN1 AFG3L2 GPR61 NDOR1 COPA TNFSF11 CFTR CRISPLD2 NOTCH1 KRT8 DBF4 CNMD MMP28 TNFSF10 PIM2 GSTP1 SLC16A5 GP1BB LRP8 MECOM AKT2 PIK3CA P2RX2 BUB1B CYP19A1 GLUL ING3 GLRX3 TFRC OR1D2 PDIA2 KCNB2 CRABP2 ATP1A1 CRTAM GAPDH LPA CSNK2B CBLN4 IL12A PPIA MCL1 DCLK2 BMP2K TP53RK KAT2B XIAP EGLN1 RBM10 LYZ PSMB6 MALT1 ATP6V1A BRD4 PRIM1 CCNH SOD1 ULK3 CCND1 TP63 HSP90B1 TUBE1 BRDT SLC10A2 CDH1 RELA IL17B DHRSX SETDB2 LMTK3 HSPG2 IMPDH2 ITGB1 CCND3 PKLR PPME1 TTK MAP3K2 OR51E1 UBA6 LONP1 SLC7A1 SLC6A3 THBS2 RAF1 BIRC5 KDM8 SLC16A1 ADGRV1 KAT6A FDFT1 IKBKB MTMR2 SMARCA2 MC2R CDK1 ESR1 SLC6A19 USP14 PDE4D SLC38A1 OR10G8 ATP6V0B MCAM DNMT1 CD79B SPHK1 RAD51 ARID4A SLC18B1 SLC9B1 COX7B NEK11 NAE1 H3-3A TAAR2 IL6ST SF3B3 IL1R1 VCP ABCB4 MLLT6 KAT6B PLA2G1B USP19 HYOU1 POLD1 CACNG8 CD19 SLC14A1 RIOK1 MVD LDHA STAT3 MTR UQCRC2 SAE1 CNTNAP5 ABCA6 RPS27 GPX4 PI4KA BRAF NR5A2 FNTA INSR RXFP1 EIF2AK3 MBL2 CDH2 HTRA2 PRKCQ HLA-C UGGT1 S1PR3 DDOST PRLR JADE1 SLC25A3 TOR2A RLN1 NRBP1 PSMB4 KDSR POLR1C STAT5A H3C15 GPER1 MBTPS2 SPCS3 JAK3 PSMB3 SCYL1 CDK6 ORC1 TXN ASH1L SLC10A7 TXNL1 ADGRF5 CCDC3 USP8 FBL TRIAP1 HAPLN2 CHEK1 GPR20 AURKAIP1 ATP6V0A2 NR1H4 INSL6 MASP1 CYP2A13 SMNDC1 AHCY ATP7A SRM SLC35E3 PPIH ERG LXN PRKACB ATP6V1C1 PMPCB BUB1 ATP6V0D1 PTPRR SGF29 STYK1 HDAC1 ZMPSTE24 TYRP1 EPAS1 MTA2 LMNA PTPN3 OR2T29 ITGAV WEE1 GDF9 SQLE PSMD14 NFKBIA TUBG1 XBP1 EPHA7 MPI PSMA1 DKK4 SLC1A5 SLC25A26 ABCB10 AURKB PRDM10 LPAR1 VARS2 TSG101 SIK3 PLA2G10 NAGLU TAAR8 UBE2N DHODH EGLN3 MAP3K7 GPX1 GNAS CAMK4 SUPT16H LGR4 LARS2 HRH1 NPR1 PRKAR1A TUBA1C NUP153 EIF4A1 RYR3 HDAC3 GTF3C4 RARS1 CBX1 TUBB4B CCND2 ATP1B3 ATP2A2 FNTB TPH1 FOLR3 NRG3 KCNK5 EWSR1 MITF PDE12 LARS1 HM13 RNF31 WNT2 HNF4G PKM
